Paper: PMC3995819
Gene lists read by software from the paper's tables and supplementary files (Rummagene). Names were converted to human gene symbols, whatever the organism studied; row order is not kept.

Column: pone.0095917.s003.xlsx-780_DEP-
Caption: post-hoc comparisons (for a list of all 780 differentially expressed probe sets [DEPs], see **Table S1**)  780 probe sets differentially expressed in one or more of the pairwise post-hoc tests. All 43035 probe sets of the GeneChip canine genome 2.0 array (Affymetrix) were analyzed for differential expression between controls (group 1) and the three subtypes of CDV leukoencephalitis (group 2–4) employing a multigroup LIMMA test followed by six pairwise post hoc tests with q≤0.05 and a fold change filter of ≥2.0 or ≤−2.0. The table shows the probe set IDs, gene symbols, gene titles according to the Affymetrix annotation file (release 33; 29. October 2012), fold-changes, p-values, q-values, and an assignment to the corresponding cluster shown in Figure. 2.(XLSX)  Click here for additional data file
Genes (357): PLAAT4 TAPBP PNISR TPM4 MOV10 GCA CD86 FCGRT CHEK2 TRIM21 EMP3 RTP4 CHRNB1 PTPRC OAS1 PARP12 MX2 BATF2 SAA1 DMGDH GSDMD CTSC PARP15 MAP9 HLA-DRB1 LCP1 BAZ2B PSAP GPC4 MSN MOXD1 BTK TNFSF10 GBP5 CASP12 CD3D FAM184B RAB20 JAK2 ACHE PCSK7 TNFRSF1A ANXA1 CHI3L1 BCL2A1 THBS1 TLR1 RNF213 FGD2 PTGS2 GSK3B ETV6 ATP1B2 PSMB10 CSTB CDKN2C GPR180 RAC2 ELOVL2 MAN1A1 CFI FOLR2 IRF9 FTL MPDZ NR1H3 LTBP1 RNASEL GPR65 SLC2A5 CENPF CLIC2 ACSL5 PAQR6 ISG20 TMEM140 SP140 SLC25A37 TEX14 C1R BRCA2 EFEMP2 DGKZ OASL APOF FGG MAP3K13 PARP9 IGSF6 FERMT3 GRN USP18 CRIP1 CD163 MAP1A UBE2L6 LGALS3BP CXCL10 MBP LRRC25 IFIT1 RPL36AL CTSB JCHAIN PSMB9 NR4A1 DDO TOMM34 LAP3 SLC1A1 CXCL16 GDPD2 BCAN IL4I1 PLEKHB1 WDR90 SMNDC1 MT1H IRAK3 TRMT9B ADCY2 LY86 DDX60 MOBP RASGRP2 IFIH1 OAS2 C5AR1 C1QB GMFG PDPN IFI44 NSMCE4A SP100 WARS1 ADA SELL SCD PNMA2 MARCHF11 GPNMB S100P TRAF3IP3 HLA-DOB SPTBN2 GBP1 SLC44A1 XAF1 HERC5 BPI PLGRKT TAP2 LGALS9 DNASE2 EDEM1 LTBR IFI44L C2 PSMB8 PARP14 APLP1 MTFR2 CD74 CD59 CYBB UBA7 SLC6A12 WDFY4 OPTN CD48 SERPINA1 MZB1 TLR8 RAB13 DHX58 VCAM1 CDKN1A ASCL1 FAM111A CD180 BATF RRBP1 IFI35 STAT2 HCLS1 TXNDC5 TRANK1 PI3 RGS1 PSME1 MYD88 GLDN MSR1 XDH CALHM6 RSAD2 LY96 TCIRG1 NT5C3A CMBL SLC7A10 SAMD9L NR4A2 BACE1 BIRC3 AGFG2 IER3 ATP1A2 NEK6 PARP4 GADD45B SDC4 PDLIM4 CD40 IRGM MOCOS C1QA TIMP1 TDRD7 SERPING1 FCGR3A SLC25A48 SMPDL3A SLC1A2 HLA-DMB PPM1M SLC16A13 CTTNBP2 PHF11 CASP4 CFLAR IFIT5 ERAP1 PTX3 MORC3 RASA3 GRM3 CMPK2 IGF2BP3 LGALS3 RALGPS2 NEFM CTLA4 COL11A2 CPED1 FLNC SLC26A11 CD2 SHISA5 TLR2 IGFBP4 TIMD4 EPB41L1 FBXO2 CMTM7 ARHGAP32 MX1 DTX3L IFI6 EVI2B APOL5 LGI2 GFAP SAT1 CAV1 IFIT2 DPP4 LCK NCKAP1L TGIF1 CCR5 C3 FCGR1A TTLL7 SIPA1L2 ANXA2 CCL19 APOC1 FYB1 DNPEP TRIM22 TRPM3 HLA-DQA1 IDO1 TNFRSF14 PNPT1 MNDA BAZ1A CCL5 ADCY5 STOM NFKBIA EPAS1 PLCD1 AIFM3 CTSZ DHRS3 ACSBG1 STX11 NEFH EIF2AK2 GBP7 IRAG2 STAT3 LGMN BTG3 SLC7A7 C4A BMP5 CHST10 IDI1 TOP2A C1S TAPBPL XPO4 SP110 GCH1 CTSS NPEPPS CD44 CLEC2D HERC6 CLIC1 CCL2 MAPK1 SETD7 TLR3 VIM EPSTI1 BIN2 SYT7 SLC11A1 HLA-DMA TMOD2 GNS PSME2 NMI SNX13 PLA2G7 IL7R NLRC5 ARPC1B ICAM1 CD274 CTSH ZNFX1 DAPP1 MYOF EOMES STAT1 SERTAD1 C1QC CTRL TBCD SHC2 IL18BP PLSCR1

Column: pone.0095917.pdf-5-Unnamed_0
Genes (12): CSPG4 PMP22 MBP PLP1 CNP MAG MOG NGFR MOBP GFAP MPZ PDGFRA

Column: pone.0095917.s004.xlsx-442_DEG-
Caption: the three subtypes of CDV leukoencephalitis (for a list of all 442 DEGs, see **Table S2**)  442 genes differentially expressed in one or more of the pairwise post-hoc tests. The list of 780 DEPs was consolidated to a list of 442 DEGs. Genes were defined according to the integrative DAVID knowledgebase (DAVID ID) [38]. This table displays the DAVID IDs, gene titles according to the DAVID knowledgebase, the fold-changes, p-values and q-values of the multigroup LIMMA test and six pairwise post hoc tests, and an assignment to the corresponding Venn diagram subset shown in Figure 3.(XLSX)  Click here for additional data file
Genes (351): LTBR CCL2 LY86 SDC4 COL11A2 MOV10 EPAS1 SLC7A7 FOLR2 PLAAT4 APOF TRIM22 TLR2 NEFM TIMD4 EDEM1 IFIT1 FCGR3A MYOF GBP7 CALHM6 TEX14 IFIT5 PI3 LGALS9 SLC11A1 IFI44L CHEK2 CLIC2 TRMT9B XAF1 RALGPS2 RRBP1 DNPEP PPM1M ATP1B2 BTG3 DHX58 ARPC1B CD2 HLA-DMB SAT1 MOBP CD180 FCGR1A IL4I1 CTSZ IL7R MARCHF11 SETD7 FLNC CCR5 FBXO2 ACSL5 APLP1 GRM3 PARP9 IRAG2 PDLIM4 CMTM7 TPM4 MYD88 NT5C3A PARP15 PLCD1 GRN NCKAP1L SPTBN2 EFEMP2 CMPK2 JCHAIN IRGM ADCY5 ISG20 RTP4 BRCA2 SP110 BCL2A1 ICAM1 SERTAD1 BCAN BAZ2B ACSBG1 NSMCE4A CASP4 VIM DTX3L IGFBP4 GMFG DMGDH CASP12 SELL GSDMD CTRL ERAP1 FYB1 TAPBPL TOMM34 MTFR2 TRPM3 PLEKHB1 RPL36AL TAP2 BAZ1A THBS1 OPTN GFAP C3 RGS1 IL18BP C1QA FERMT3 BATF2 CHRNB1 IFI35 PLSCR1 HCLS1 GLDN SP140 SLC2A5 JAK2 DAPP1 IDO1 CLIC1 CTSB HLA-DOB ATP1A2 BIN2 PLGRKT DGKZ PTPRC AGFG2 CD74 CMBL PLA2G7 MBP EVI2B GPR65 IFIH1 RAB20 TRIM21 FCGRT TCIRG1 SLC7A10 CTSC MORC3 SP100 RSAD2 TAPBP PDPN CFI TOP2A TNFSF10 CENPF EIF2AK2 TMOD2 HLA-DQA1 ASCL1 CXCL16 TLR8 SHISA5 SLC6A12 TMEM140 USP18 ETV6 TRAF3IP3 ARHGAP32 MAPK1 IER3 DDO PSMB10 DPP4 MOCOS CTTNBP2 NEFH HERC5 FAM111A RASA3 MAN1A1 BACE1 PSME1 SCD UBE2L6 CYBB LRRC25 RASGRP2 PNPT1 WARS1 TDRD7 SLC25A48 CFLAR SLC25A37 IFI6 CDKN1A RNF213 LGI2 ZNFX1 C5AR1 PHF11 GSK3B TLR1 CCL5 TNFRSF1A CAV1 CD59 XPO4 PNISR CPED1 BTK CDKN2C SLC1A1 WDFY4 PARP4 FGG PSMB9 STAT3 CXCL10 TGIF1 CTSS PCSK7 PAQR6 ADA TIMP1 IRAK3 STAT2 IFI44 HLA-DRB1 MPDZ FTL BIRC3 LCP1 MSN WDR90 GCA LGMN UBA7 PTGS2 IFIT2 ADCY2 ELOVL2 SLC16A13 OAS2 DHRS3 MZB1 SLC26A11 NR4A2 CD44 VCAM1 GBP1 SHC2 NLRC5 EPSTI1 NEK6 SIPA1L2 TRANK1 GADD45B CTSH TTLL7 ACHE FGD2 BPI STX11 CD274 BATF LGALS3BP SAA1 SLC44A1 CHI3L1 C1R LCK LGALS3 SERPING1 SNX13 CTLA4 APOC1 RNASEL OAS1 C1S CD3D PARP14 IGF2BP3 MT1H GPR180 PNMA2 SMNDC1 CCL19 LTBP1 IRF9 MSR1 C1QC GBP5 PSMB8 LAP3 MX2 DDX60 BMP5 DNASE2 GNS TXNDC5 ANXA1 EPB41L1 SMPDL3A OASL TLR3 MAP1A MX1 MOXD1 GDPD2 EOMES CD163 C4A NR1H3 PSME2 XDH NPEPPS PSAP CLEC2D NR4A1 SAMD9L CHST10 SLC1A2 CD48 CSTB SERPINA1 TBCD RAB13 FAM184B STOM NFKBIA LY96 GPC4 TNFRSF14 GCH1 C1QB ANXA2 RAC2 S100P IGSF6 CD40 PARP12 SYT7 CD86 GPNMB NMI HLA-DMA HERC6 MAP3K13 APOL5 AIFM3 EMP3 CRIP1
